Paper: PMC10995712
Gene lists read by software from the paper's tables and supplementary files (Rummagene). Names were converted to human gene symbols, whatever the organism studied; row order is not kept.

Column: CNR2-7-e2032-s001.xlsx-Htf_Target-TF
Genes (125): SIN3A, BRD4, JUND, TBP, YY1, SRC, VEZF1, GATA1, HES4, RB1, RXRA, GMEB2, CDK7, FOXA1, PHF8, PAX3, SAP30, GATA2, RCOR1, HIF1A, E2F6, RNF2, IRF3, ELK3, RUNX1, STAG1, POU2F1, TAF3, ZNF263, ATF3, MXI1, HOXA6, NOTCH1, CREB1, MITF, TFDP1, HDAC2, CBX3, SIX5, NFIC, BRCA1, EBF1, FOXD2, REST, KDM4C, ONECUT1, E2F1, RBL2, GABPA, ZNF711, SMC1A, SUMO2, EGR1, KLF9, BARX2, FLI1, EP300, NFYA, WDR5, DDX5, FOS, PBX1, TAF1, SPI1, KLF4, TEAD4, KLF5, MED12, SPDEF, CEBPB, RFX5, USF2, TFAP2C, CBX8, CLOCK, NR2F2, RBCK1, HDAC1, CDK9, MYC, ELF1, AEBP2, GLI2, ZFX, CBFB, SMC3, NFYB, ETS1, CTCF, RAD21, MYBL2, SP2, HOXA1, LIN9, E2F4, GTF2I, PBX3, PAX5, LMNB1, MED1, GATA3, JUN, TFAP2A, BRD2, NFYC, FOXA2, KDM5B, MYB, PRKDC, ESR1, POLR2A, USF1, GATA4, SMARCA4, NKX2-1, ZBTB7A, MAX, MAZ, SOX2, RELA, ERG, SP1, FOXM1, TAL1, MAFF

Column: CNR2-7-e2032-s001.xlsx-TCGA_Validated_TFs-BRCA
Genes (30): ELK3, ETS1, SPDEF, MYB, YY1, JUND, FOXM1, KLF5, TFAP2C, GATA4, GATA2, GATA3, KLF4, FOXA1, TFDP1, SOX2, ATF3, EGR1, GATA1, RUNX1, FOXA2, ESR1, ZBTB7A, FLI1, CREB1, REST, MYC, E2F1, BARX2, CTCF
